Paper: PMC11528021
Source: Rummagene, which extracts columns of genes from supplementary tables. Genes are given as human symbols even where the study used another organism, and not in the table's order.

Column: 170_2024_14597_MOESM1_ESM.xlsx-Meßprotokoll-Unnamed_2
Genes (6): C2 C3 C4A C5 CD4 SLC25A5
